Source: Rummagene, which extracts columns of genes from supplementary tables. Genes are given as human symbols even where the study used another organism, and not in the table's order.

Genes (6): RPS13 RPS17 RPS18 RPS19 RPS21 RPS24
Column: SC-016-D5SC01596K-s001.pdf-0-S10

Paper: PMC12143298
